Paper: PMC6096908
Gene lists read by software from the paper's tables and supplementary files (Rummagene). Names were converted to human gene symbols, whatever the organism studied; row order is not kept.

Column: 40142_2018_Article_141.nxml--Gene
Caption: appear to be very useful for characterizing the pathophysiological functions of GWAS-defined genes (Table **1**)  Positive genes in high-throughput functional screening of AD GWAS-defined lociBIN1CASS4CD2APCELF1EPHA1FERMT2PTK2B
Genes (8): BIN1, CASS4, CD2AP, CELF1, EPHA1, FERMT2, MADD, PTK2B

Column: 40142_2018_Article_141.nxml--GWAS_locus
Genes (7): BIN1, CASS4, CD2AP, CELF1, EPHA1, FERMT2, PTK2B
